Paper: PMC9192730
Source: Rummagene, which extracts columns of genes from supplementary tables. Genes are given as human symbols even where the study used another organism, and not in the table's order.

Column: 41420_2022_Article_1061.nxml--Target
Caption: other mechanisms in vitro, while have been verified in vivo by animal experiments (Table **3**)  lncRNAs function as ceRNAs in pancreatic cancerZEBHMGB2HIF-1αMDM2GOLM1YAP–KRASACVR1VEGFABRCA2DUSP1SOCS3
Genes (10): ACVR1 BRCA2 DUSP1 GOLM1 HMGB2 KRAS MDM2 SOCS3 VEGFA YAP1
